Gene lists read by software from the paper's tables and supplementary files (Rummagene). Names were converted to human gene symbols, whatever the organism studied; row order is not kept.

Genes (10): ACE2, ADAM17, ASGR1, BSG, DPP4, GAPDH, HSPA5, KREMEN1, NRP1, TMPRSS2
Column: 13045_2021_1082_MOESM1_ESM.docx-1-Receptor
Caption: Additional file 1. Detailed materials and methods, and supplementary tables and figure

Genes (9): ACE2, ADAM17, ASGR1, BSG, DPP4, GAPDH, HSPA5, NRP1, TMPRSS2
Column: 13045_2021_1082_MOESM1_ESM.docx-2-Gene
Caption: Additional file 1. Detailed materials and methods, and supplementary tables and figure

Genes (8): ACE2, ASGR1, BSG, GAPDH, HSPA5, KREMEN1, NPC1, NRP1
Column: 13045_2021_1082_MOESM1_ESM.docx-3-Gene
Caption: Additional file 1. Detailed materials and methods, and supplementary tables and figure

Paper: PMC8082485
